Paper: PMC8860183
Source: Rummagene, which extracts columns of genes from supplementary tables. Genes are given as human symbols even where the study used another organism, and not in the table's order.

Column: Table1.XLSX-Supplementary_Table_S1-id
Caption: Click here for additional data file
Genes (29): MAP1LC3B, CSNK2A1, SRC, PGAM5, MFN1, UBB, MFN2, FUNDC1, TOMM70, UBC, ATG5, TOMM7, VDAC1, SQSTM1, CSNK2A2, ULK1, RPS27A, PINK1, ATG12, TOMM22, TOMM6, MTERF3, TOMM5, PRKN, UBA52, CSNK2B, TOMM40, MAP1LC3A, TOMM20
